Paper: PMC6960179
Source: Rummagene, which extracts columns of genes from supplementary tables. Genes are given as human symbols even where the study used another organism, and not in the table's order.

Column: Table_4.XLSX-Table_S4-Table_S4_Gene_expression_fold-change_and_statistics_q-values_of_genes_at_all_time_points
Caption: JD(–) macrophages, TLR2 increased 2.1- to 3.1-fold (q ≤ 0.0147) throughout the 1-to-24-hpi period (**Supplementary Table 4**)  Gene expression (fold-change) and statistics (q-values) of genes at all time points  Click here for additional data file
Genes (127): ABCA1 ABCA7 ABCA9 ABCG1 ACAT2 ACTA2 ALOX5 ARG1 ARG2 ATF3 ATG4D BCL3 CCL2 CCL20 CCL5 CCL8 CD163 CD274 CD40 CD80 CH25H CISH COL12A1 COL1A1 COL1A2 COL6A1 CORO1A CSF3 CXCL13 CXCL2 CXCL3 CYP27A1 CYP27B1 DIAPH3 DNMT1 EBF1 ELOVL6 ELOVL7 GADD45A GADD45G GAS7 GPX4 GSR HDAC11 HDAC6 HMGB1 HMGB2 HMGCR IDO1 IL10 IL17A IL1A IL33 IL6 ILK IRAK2 IRAK3 KLF4 LDLR LIF LOXL2 MAP3K8 MMP2 MYC MYLIP NCEH1 NFKB1 NFKBIB NFKBIZ NLRC4 NLRP12 NLRP3 NOD1 NOD2 NOS2 NR1H3 NR1H4 NRIP1 OLR1 PFKFB3 PLA2G12A PLA2G15 PLA2G7 PLIN2 PPARG PRMT1 PTGS2 PTX3 RIPK2 RUBCN RUBCNL S100A8 S100A9 SCARA5 SERPINE1 SHPK SLC1A3 SLC2A1 SLC2A3 SLC2A5 SLC2A6 SLC39A14 SLC40A1 SLC46A3 SOCS3 SPARC SREBF1 STAT3 TLR2 TLR4 TLR5 TLR8 TNC TNF TNFAIP3 TNFAIP6 TNFRSF12A TNFRSF18 TNFRSF1B TNFRSF6B TNFSF18 TNIP1 TNIP2 TP53INP1 TRAF1 TREM1 VDR

Column: Table_4.XLSX-Table_S4-Unnamed_2
Genes (128): ABCA1 ABCA7 ABCA9 ABCG1 ACAT2 ACTA2 ALOX5 ARG1 ARG2 ATF3 ATG4D BCL3 CCL2 CCL20 CCL5 CCL8 CD163 CD274 CD40 CD80 CH25H CISH COL12A1 COL1A1 COL1A2 COL6A1 CORO1A CSF3 CXCL13 CXCL2 CXCL3 CYP27A1 CYP27B1 DIAPH3 DNMT1 EBF1 ELOVL6 ELOVL7 GADD45A GADD45G GAS7 GPX4 GSR HDAC11 HDAC6 HIF1A HMGB1 HMGB2 HMGCR IDO1 IL10 IL17A IL1A IL33 IL6 ILK IRAK2 IRAK3 KLF4 LDLR LIF LOXL2 MAP3K8 MMP2 MYC MYLIP NCEH1 NFKB1 NFKBIB NFKBIZ NLRC4 NLRP12 NLRP3 NOD1 NOD2 NOS2 NR1H3 NR1H4 NRIP1 OLR1 PFKFB3 PLA2G12A PLA2G15 PLA2G7 PLIN2 PPARG PRMT1 PTGS2 PTX3 RIPK2 RUBCN RUBCNL S100A8 S100A9 SCARA5 SERPINE1 SHPK SLC1A3 SLC2A1 SLC2A3 SLC2A5 SLC2A6 SLC39A14 SLC40A1 SLC46A3 SOCS3 SPARC SREBF1 STAT3 TLR2 TLR4 TLR5 TLR8 TNC TNF TNFAIP3 TNFAIP6 TNFRSF12A TNFRSF18 TNFRSF1B TNFRSF6B TNFSF18 TNIP1 TNIP2 TP53INP1 TRAF1 TREM1 VDR

Column: Table_4.XLSX-Table_S4-Unnamed_4
Genes (84): ABCA1 ABCA7 ABCA9 ABCG1 ACAT2 ACTA1 ATF3 ATG4D BCL3 CCL2 CCL20 CCL5 CCL8 CD163 CD80 CH25H CISH COL12A1 CSF3 CXCL3 DNMT1 EBF1 GAS7 GPX4 GRIK4 GSR HDAC6 HIF1A HMGB1 HMGB2 IDO1 IL10 IL17A IL1A IL33 IL6 ILK IRAK2 IRAK3 KLF4 LDLR LIF LOXL2 MMP2 MSH2 MT-CO2 MYC MYLIP NCEH1 NFKB1 NFKBIB NFKBIZ NLRC4 NLRP3 NOD1 NOD2 NOS2 NR1H3 NR1H4 NRIP1 OLR1 PFKFB3 PLIN2 PPARG PRMT1 PTX3 RIPK2 S100A8 SCARA5 SERPINE1 SHPK SOCS3 STAT3 TLR2 TLR4 TLR5 TLR8 TNC TNF TNFAIP6 TNIP1 TNIP2 TREM1 VDR

Column: Table_4.XLSX-Table_S4-Unnamed_5
Genes (9): CCL2 MT-CO2 MYLIP NRIP1 RUBCN RUBCNL SHPK TNFAIP3 TNFAIP6

Column: Table_1.xlsx-Table_S1-Unnamed_1
Caption: transcriptase (Life Technologies Inc.). The primers were designed using Primer Express software (Thermo Fisher) (**Supplementary Table 1**)  Primer sequences used for qPCR validation  Click here for additional data file
Genes (28): ABCA1 ABCA7 ABCA9 ABCG1 ARG2 CCL2 CSF3 CYP27A1 GAS7 GPD2 GPX4 GSR HIF1A IDO1 IL10 IL1A IL33 IL6 NOS2 NRIP1 PPIA PTGS2 PTX3 SERPINE1 SLC39A14 SOCS3 SPINT2 UXT

Column: fimmu-10-02874.nxml--1_hpi
Caption: both JD groups showed 868 DE genes, with the top DE genes shown in **Table 5**  Top 20 DE genes between CTL macrophages from JD(+) cows vs. JD(–) cowsFAPSFRP4COL11A1FGF7LUMNOVIL1RL1C1QTNF3SGCEPTNMATKFAM195AHCRTR1DNM1TRIM47ELMO3FABP4SGCAEEF1A2OOSP1
Genes (20): ACTA2 CCL8 COL1A1 COL1A2 COL3A1 COL6A1 COL6A2 EDN1 F3 IL1A IL6 LIF MMP2 NR4A1 PTX3 RND1 SPARC TAGLN TNC TNF

Column: fimmu-10-02874.nxml--24_hpi
Genes (20): ANKRD1 CCL4 CCL8 CSF2 EDN1 EHHADH F3 FLNC GSTM3 IL1A IL6 LIF PDK4 PIK3IP1 PTX3 S1PR1 SLC40A1 TFAP4 TLR5 TNF

Column: fimmu-10-02874.nxml--Unnamed_6
Genes (20): CCL20 COL1A1 COL1A2 COL3A1 COL6A1 COL6A2 CSF2 CSF3 EDN1 EHHADH F3 FGF18 IL6 LIF PIK3IP1 PTX3 S1PR1 SLC40A1 TNC TNF

Column: fimmu-10-02874.nxml--Unnamed_9
Genes (19): ALOX5 COL1A1 COL1A2 CSF2 CSF3 CTSL EDN1 F3 FBN1 GJA1 IL1A IL6 KCNJ15 MMP2 MT1A S1PR1 SLC1A3 SPARC SPIC

Column: fimmu-10-02874.nxml--Gene_symbol
Genes (19): C1QTNF3 COL11A1 DNM1 EEF1A2 ELMO3 FABP4 FAP FGF7 HCRTR1 IL33R LUM MATK MCRIP2 OOSP1 PTN SFRP4 SGCA SGCE TRIM47
